Paper: PMC12891901
Source: Rummagene, which extracts columns of genes from supplementary tables. Genes are given as human symbols even where the study used another organism, and not in the table's order.

Column: mmc2.xlsx-sea-results-Name
Genes (9): GSTM2, GSTP1, MAPT, MYC, S100A4, SLC6A5, TNNC1, TNNI3, TNNT2
